Gene lists read by software from the paper's tables and supplementary files (Rummagene). Names were converted to human gene symbols, whatever the organism studied; row order is not kept.

Genes (845): AAGAB, ABHD6, ABLIM2, ABR, ABTB3, ACOT11, ACSF3, ADAM9, ADAMTS2, ADAMTSL2, ADARB2, ADCK5, ADCY1, ADGRA1, ADGRE3, ADGRF5, ADGRG2, AFF2, AGAP1, AGBL3, AGBL4, AHCYL2, AHRR, AKR1C1, AKR1C2, ALG6, ALLC, ANGPT1, ANK1, ANKHD1, ANKRD11, ANO2, ANO9, AOPEP, AP2A2, AP3D1, APBB2, APCDD1, APOBEC3A, APP, ARF4, ARFIP1, ARHGAP18, ARHGAP23, ARHGAP30, ARHGAP32, ARHGAP42, ARHGEF33, ARID1B, ARL5C, ARMH3, ARPP21, ASAH1, ASAP1, ASCC3, ASIP, ASRGL1, ASTN2, ATG3, ATP11A, ATP2B2, ATP8A2, ATP9B, AUTS2, B4GALNT3, BABAM2, BBS9, BCAP29, BCL2, BDH1, BDP1, BICD1, BOK, BORCS8-MEF2B, BRSK1, BTNL8, BUB1B-PAK6, C17orf67, C1D, C1R, C1orf141, C8orf34, C9orf72, CACNA1C, CACNA1H, CACNA2D1, CACNA2D3, CACNB2, CADM2, CADPS, CALN1, CAMK1D, CAMK2D, CAMKMT, CAMTA1, CAND1, CAPN13, CAPN15, CASK, CASP7, CAV1, CCBE1, CCDC141, CCDC148, CCDC149, CCDC171, CCDC57, CCL24, CCS, CCSER1, CD226, CD247, CD2AP, CD36, CD6, CD8B, CDH12, CDH13, CDH15, CDH18, CDH23, CDH4, CDH8, CDH9, CDHR3, CDON, CDYL2, CELF2, CELSR1, CEMIP2, CENPE, CEP104, CEP43, CERS3, CERS6, CFAP410, CFAP61, CFAP74, CGNL1, CHL1, CHLSN, CHRDL1, CHRM3, CHRNB3, CIRSR, CLASP1, CLEC10A, CLMP, CLNK, CLOCK, CMIP, CMSS1, CNTN1, CNTN4, CNTN5, CNTN6, CNTNAP2, CNTNAP5, COA1, COBLL1, COL14A1, COL20A1, COL22A1, COL26A1, COL5A3, CPA6, CPNE2, CPNE3, CPQ, CPT1A, CRACD, CRACR2A, CRELD2, CSMD1, CSMD3, CTDP1, CTIF, CTNNA1, CTNNA3, CTNNBL1, CTTNBP2, CWC27, CYP4F11, CYRIB, DAAM1, DAB1, DACH2, DAP, DCBLD2, DCC, DCLK1, DEAF1, DECR2, DEFA1, DGLUCY, DIAPH2, DIP2B, DIP2C, DISP3, DLC1, DLGAP1, DLGAP2, DMBT1, DMD, DNAAF5, DNAH10, DNAH11, DNAH17, DNAI7, DNM2, DOCK1, DOCK2, DOCK3, DOK7, DPP10, DPP6, DPYSL5, DRD3, DSCAM, DSG3, DTHD1, DUSP12, DYM, DZIP3, EAF2, EDA, EDIL3, EGFR, EHHADH, EIF2B3, EIF3A, EIPR1, ELF1, ELFN2, EPAS1, EPB41L2, ERBB4, ERBIN, ERC1, ERI3, ESPNL, ESR1, EVC, EVC2, EXOC2, EXOC4, F2, FAM107B, FAM135A, FAM168A, FAM174B, FAM193B, FAM227B, FAM53A, FAM9A, FAR2, FARS2, FASTKD1, FBN1, FBXL7, FER, FGD5, FGD6, FGF14, FGFRL1, FGGY, FKBP9, FLYWCH1, FMN2, FOXI2, FOXJ3, FOXK2, FOXN3, FREM3, FRK, FSTL5, FTCD, FUBP3, FXR2, FYB1, FYB2, FYN, GABRG3, GAK, GALNT9, GAS7, GBP1, GCNT2, GGTA1, GHR, GKAP1, GLG1, GLIS1, GLRA1, GLS, GLYATL1B, GMDS, GMPR, GNA14, GNAI1, GNG7, GOLGA3, GPC5, GPC6, GPR35, GRIA2, GRID2, GRIK1, GRIN3A, GRM7, GRTP1, GSTCD, GULP1, HAUS2, HCN1, HECTD1, HELZ, HERC3, HFM1, HHIPL1, HIP1, HMCN2, HNF1B, HNMT, HOOK3, HS2ST1, HS3ST4, HSD17B13, HSF2BP, HTR1E, HTR2C, ICOSLG, IFT57, IGSF10, IGSF21, IKZF3, IL17RC, IL1RAPL2, IL36R, IL4, ILF3, IMMP2L, IMPG1, INPP5A, INTS4, IP6K2, IPCEF1, IQCE, IQCH, IQCM, ITGA1, ITGA9, ITGBL1, ITPR2, JAKMIP3, JARID2, KATNAL2, KATNBL1, KCNB2, KCNG2, KCNH1, KCNIP1, KCNJ3, KCNJ6, KCNK13, KCNQ1, KCTD16, KDM4C, KIAA1958, KIF21A, KIF25, KIF26B, KIF3B, KLB, KLKB1, KNDC1, KRT34, KRTAP4-8, LAMA2, LAMP3, LARGE1, LDB2, LEKR1, LHFPL6, LHPP, LIG1, LIN52, LMF1, LMNB2, LMOD1, LMX1A, LPCAT1, LPP, LRCH1, LRFN5, LRIT2, LRMDA, LRP1B, LRP2, LRP4, LRP5, LRP6, LRRC27, LRRC3B, LRRC69, LRRK1, LRRTM4, LSG1, LUZP2, LYRM4, MAD1L1, MAEA, MALRD1, MAML3, MAN1A2, MAN1B1, MAN1C1, MAP4K4, MAPK10, MAPKAP1, MAPT, MAST2, MATCAP2, MBNL1, MBOAT7, MDGA2, MDM2, MEAK7, MED12L, MED15, MED30, MEI4, MFSD6, MGAT4A, MIER2, MIGA1, MLLT3, MME, MMEL1, MMP25, MNS1, MOB3B, MROH5, MRPS23, MRTFA, MSH3, MSH4, MTCL1, MTCL2, MTDH, MTFR1, MTUS2, MUC12, MUC19, MUC2, MYADM, MYDGF, MYO16, MYO18A, MYO1F, MYOM1, MYOM2, MYRIP, MYT1, MYT1L, NAA15, NAALADL2, NACC2, NALF1, NBEA, NCBP2L, NCKAP1, NCKAP5, NCLN, NCS1, NDST3, NDST4, NDUFAF2, NEB, NEDD4L, NEK10, NELL1, NFIA, NGLY1, NID2, NINL, NKAIN2, NKAIN3, NKD1, NLGN1, NLK, NLRP5, NME7, NOL4L, NPHP4, NPR3, NPTXR, NRG1, NRIP1, NRXN1, NRXN3, NSL1, NT5C2, NTNG2, NUDC, NUP62CL, NWD1, NXF2, NXN, NXPH1, OCA2, ODAD3, OGDH, OGFOD3, OMA1, OPHN1, OPN1MW2, OPRL1, OPRM1, OR8B8, ORC5, ORM1, OSBPL10, OSBPL2, OSBPL5, OSBPL8, OTOG, P3H2, P4HA2, P4HA3, PACS1, PAG1, PAK3, PALD1, PALLD, PALM, PALM2AKAP2, PAPPA2, PARD3, PARD3B, PARP10, PARVB, PAX8, PCBP3, PCDH9, PCYT1A, PCYT1B, PDCD6, PDE11A, PDE3A, PDE4D, PDXK, PDZD7, PER3, PFKP, PHACTR3, PHF11, PIEZO1, PIEZO2, PIGN, PIGQ, PIK3R5, PKD1, PKP4, PLA1A, PLA2G4A, PLCB4, PLCXD2, PLCZ1, PLD4, PLEKHA6, PLEKHG4B, PLXNA4, PMM2, PNPLA7, PNPT1, POLA1, POLR2A, POLR3G, POU6F2, PPA1, PPARGC1A, PPM1F, PPP2R2C, PPP2R5A, PPP6R2, PPP6R3, PRDM10, PRDM15, PRDM16, PRKAR1B, PRKCE, PRKCQ, PRKN, PROCR, PRPF31, PRRC2B, PRSS50, PTCD2, PTPN14, PTPRA, PTPRG, PTPRN2, PTPRR, PTPRT, PXDN, QKI, QTGAL, QTMAN, RAB11FIP3, RAB3C, RABGAP1, RABGAP1L, RAD9B, RAI14, RALGAPA1, RARRES1, RASA2, RASA3, RASGRF1, RBFOX3, RBMS2, RBMS3, RERE, RETREG1, RGN, RGS3, RGS6, RHOC, RIMBP2, RNF144A, RNF180, RNF19B, RNF213, RNF8, ROBO2, RORA, RPH3AL, RSRC1, RYR2, RYR3, SASH1, SBNO2, SCAF11, SCAF8, SCD5, SCFD1, SCN7A, SCN9A, SCUBE1, SDCCAG8, SDK1, SEC23A, SELENOM, SENP6, SERINC2, SETD2, SGCD, SGCZ, SH3BP4, SH3GL1, SH3GL2, SH3KBP1, SH3RF3, SHANK2, SKI, SLC10A6, SLC12A7, SLC17A9, SLC19A2, SLC22A1, SLC22A3, SLC25A16, SLC25A19, SLC26A4, SLC27A6, SLC2A13, SLC2A5, SLC2A9, SLC30A8, SLC35F3, SLC41A2, SLC44A1, SLC6A11, SLC6A13, SLC9A2, SLC9A9, SLCO3A1, SLIT3, SLITRK5, SMG1, SMOC2, SMYD3, SNTG2, SNX8, SORCS3, SORL1, SOX6, SPAG16, SPG11, SPOCK3, SPRED2, SPTLC3, SRCIN1, SREBF2, SRRM5, ST18, ST3GAL1, STAG1, STIM2, STK32C, STXBP5, STXBP6, SUMF1, SVIL, SYCP2, SYN2, SYNE1, SYNE2, SYT1, SYT6, SYTL3, TACC2, TAFA5, TANC1, TANC2, TARS2, TBC1D22A, TBCD, TBXAS1, TCERG1L, TCF12, TCF4, TCP10L, TDRD5, TEKT5, TENM2, TENM3, TENM4, TES, TEX9, TFDP1, TGFBR3, THADA, THEMIS, THSD7B, TLCD5, TMC1, TMC5, TMEM132B, TMEM163, TMEM175, TMEM184B, TMEM232, TMEM259, TMEM65, TMEM87B, TMPRSS4, TMPRSS6, TMTC1, TMTC2, TNFAIP8, TNFRSF11B, TNK2, TNKS, TNR, TNS1, TOGARAM2, TOX2, TPCN1, TPK1, TPPP, TPRG1, TPRX1, TPST1, TPST2, TRAF7, TRANK1, TRAPPC12, TRAPPC3L, TRAPPC9, TRDN, TRIM5, TRIM54, TRIM9, TRIO, TRIP13, TRPC1, TRPC4AP, TRPM3, TRPM4, TRPS1, TSLIG3B, TSNARE1, TSPAN9, TSPEAR, TTC28, TTLL1, TTLL10, TTLL7, TTLL8, TVP23C-CDRT4, TXK, UBE2G1, UBE3D, UGT2B17, UNC5B, UNC5C, USP13, USP22, UVSSA, VAPB, VAV1, VEPH1, VGLL1, VIPR2, VPS13B, VPS53, VSIG4, VSTM4, WDR5B, WDR7, WDR70, WDR72, WNK3, WNT5B, WNT7B, WWOX, XXYLT1, YJU2, ZFAND1, ZFHX3, ZFP2, ZGPAT, ZMYND11, ZNF138, ZNF169, ZNF236, ZNF385D, ZNF532, ZNF534, ZNF679, ZNF778, ZSWIM6, ZZEF1
Column: 41398_2020_1060_MOESM2_ESM.xlsx-S2-w115_unique_filtered_Audano-Unnamed_4
Caption: Supplementary Tables

Genes (61): ACAN, AHNAK2, ARMCX4, ASAH1, CEL, CGREF1, CRYBG2, DMKN, DRD4, EPPK1, FAM9A, FLG2, FMN2, GOLGA6L2, HRCT1, ICOSLG, IGFN1, KLF18, KLHDC7B, KRTAP4-1, KRTAP4-3, KRTAP4-7, KRTAP4-8, KRTAP5-4, KRTAP5-5, KRTAP5-8, LIAT1, LNP1, MAGEC1, MDC1, MUC12, MUC20, MUC3A, MUC4, MUC5AC, MUC6, NACA, NACAD, OGFR, OR2T4, OR8U1, PER3, PLIN4, POTEJ, PRAM1, PRB3, PRB4, PRR36, RP1L1, RRBP1, SAMD1, SBSN, SEMG1, TCHH, TSPEAR, UVSSA, VCX, VCX3A, ZNF534, ZNF83, ZNF880
Column: 41398_2020_1060_MOESM2_ESM.xlsx-S3-Exonic_SVs_within_CDS-Unnamed_4
Caption: Supplementary Tables

Genes (13): ASAH1, CEL, FAM9A, FLG2, FMN2, ICOSLG, KLF18, KRTAP4-8, MUC4, OGFR, PER3, TCHH, ZNF534
Column: 41398_2020_1060_MOESM2_ESM.xlsx-S4-Exonic_SVs_unique_W115-Unnamed_4
Caption: Supplementary Tables

Genes (43): ANKRD30A, BTNL8, CDK11B, CES1, CFHR3, CLPSL1, CPT1A, CR1, DDT, DDTL, DEFA1, DMBT1, DNAJC24, ECH1, GBP3, GHR, GLYATL1B, GSTM1, HP, INTS4, KRTAP2-2, LCE1E, LCE3C, LGALS4, LILRA6, MGAM, MUC1, NEB, OPN1LW, OPN1MW2, OR2T1, ORM1, PROP1, RSPH14, SDK1, SIGLEC5, SLC25A24, SLC25A53, SPATA45, TEX28, TRIB3, UGT2B17, ZNF718
Column: 41398_2020_1060_MOESM2_ESM.xlsx-S5-Exonic_SVs_span_CDS-Unnamed_2
Caption: Supplementary Tables

Genes (12): BTNL8, CPT1A, DEFA1, DNAJC24, GBP3, GLYATL1B, INTS4, LCE1E, NEB, OPN1MW2, PCDHA1, RSPH14
Column: 41398_2020_1060_MOESM2_ESM.xlsx-S6-Exonic_SVs_unique_to_W115-Unnamed_2
Caption: Supplementary Tables

Genes (86): ABR, ADAMTS2, ADAMTS3, ADARB2, ADGRD1, AHRR, ANKRD11, ANO2, ATP11A, ATP9B, CACNA1C, CAMK1D, CAMTA1, CDH4, CFAP46, CFAP61, CFAP74, CHLSN, CNTNAP2, COL4A2, CROCC2, CSMD1, CTDP1, CTNND2, DIP2C, DLGAP2, DMD, DPP6, DSCAM, EIPR1, ERICH1, EXOC2, FAM20C, FHIT, GABRG3, GALNT9, GMDS, GPC6, HDAC4, JAKMIP3, KIF26B, KNDC1, LMF1, MAD1L1, MGAM, MUC4, MYT1, MYT1L, NXN, PARVB, PCBP3, PCNT, PFKP, PPP6R2, PRDM16, PRKAR1B, PRKN, PTPRN2, PXDN, QTGAL, RAB11FIP3, RASA3, RBFOX1, RIMBP2, ROBO2, RPH3AL, RPTOR, SDK1, SHANK2, SLC12A7, SLC9A3, SMOC2, SMYD3, SNTG2, SORCS2, TAFA5, TBC1D22A, TBCD, TERT, TEX19, TMEM132D, TNK2, TRAPPC9, TSNARE1, VIPR2, VPS53
Column: 41398_2020_1060_MOESM2_ESM.xlsx-S8-Top100_genes_VNTR_count-Linthorst_et_al_Table_S8_Top100_genes_VNTR_count
Caption: Supplementary Tables

Genes (99): ACTRT3, ALG12, ANO9, AZU1, C1QTNF8, CCDC163, CD151, CDC42EP5, CFD, CHMP1A, CLEC10A, CLPTM1L, COL6A1, CRIP2, CTU2, CYP4F12, DECR2, DPP7, DRD4, EEF1A2, ENTPD8, F7, FAM20C, FGF22, FGFR4, FOXI2, FTCD, GARIN5B, GOLGA6L2, GPIHBP1, GRTP1, HCN2, HELZ2, HRCT1, KCNG2, KLF18, KLK4, KRTAP2-2, KRTAP4-1, KRTAP4-3, KRTAP4-7, KRTAP4-8, KRTAP5-4, KRTAP5-5, KRTAP5-8, LCN8, LMF1, LYPD8, METTL26, MIOX, MPEG1, MRPL28, MRPL41, MSLN, MT4, NACAD, NEU4, NTS, NUPR2, OBP2A, ODAD3, OPRL1, OR2T4, P2RX2, PDIA2, PDZK1IP1, PERM1, PLD4, PRB3, PRB4, PROP1, PRSS33, PXMP2, RASA3, RPH3AL, SAA1, SEMG1, SLC17A9, SLC25A41, SLC9A3, SMCO1, SPINT4, SRP14, SYCE3, TERT, TEX19, TLCD5, TMEM120A, TMEM190, TMEM278, TNK2, TPPP, UCN3, VCX, VCX3A, VEGFB, ZFAND2A, ZNF16, ZNF512B
Column: 41398_2020_1060_MOESM2_ESM.xlsx-S10-Top100_genes_VNTR_density-Linthorst_et_al_Table_S10_Top100_genes_VNTR_density
Caption: Supplementary Tables

Genes (29): BORCS5, C4orf51, CUX1, DGKG, DSCAM, DSTYK, GABRR1, GARIN2, GNGT1, GPR157, GRID2, HCN1, HECTD2, HIP1, HMGCLL1, HPSE2, ITIH5, KIF17, LRRC23, NCAM2, NLGN4X, PTPRF, RYR2, SCAI, SUGCT, TAF4B, TMEM167A, ULK4, ZNF143
Column: 41398_2020_1060_MOESM2_ESM.xlsx-S13-Intronic_inversions-Unnamed_4
Caption: Supplementary Tables

Genes (13): ATP10B, DGKG, GALNT13, GARIN2, HIP1, HMGCLL1, HPSE2, ITIH5, NCAM2, SCAI, TAF4B, TMEM167A, ULK4
Column: 41398_2020_1060_MOESM2_ESM.xlsx-S15-Inversions_unique_to_W115-Unnamed_4
Caption: Supplementary Tables

Paper: PMC7608644
